Paper: PMC4030477
Gene lists read by software from the paper's tables and supplementary files (Rummagene). Names were converted to human gene symbols, whatever the organism studied; row order is not kept.

Column: mBio.00070-14.nxml--High-throughput_approach_es_used
Caption: highlighted up to 49 key host factors involved in RNA maturation and splicing processes (**Table 1**)  List of cellular splicing factors identified using high-throughput approaches that are important for viral replicationGenome-wide RNAi screeningBCAS2C19orf29CLK1CLK3CRNKL1CWC22DHX8EFTUD2FUSHNRNPA1HNRNPULSM2NHP2L1POLR2HPOLR2LPPANPPWD1PRPF31PRPF8RBM5RNPS1SART1SF3A1SF3B1SF3B14SF3B2SF3B3SLU7SNRP70SNRPA1SNRPBSNRPCSNRPD1SNRPD2SNRPD3SNRPFSNRPGTHOC4TXNL4AYTHDC1Genome-wide RNAi screening, random homozygous gene perturbationRandom homozygous gene perturbationLSM4PAPOLASF3A3SNW1Yeast two-hybrid system, siRNA screening
Genes (44): CLK3, SNRNP70, LSM4, SF3B3, CRNKL1, SART1, PRPF31, PPWD1, SNRPD1, BCAS2, RBM5, PAPOLA, POLR2L, TXNL4A, SNRPF, HNRNPA1, FUS, SNRPG, PRPF8, CACTIN, SNU13, DHX8, SNRPD3, ALYREF, HNRNPU, SF3A3, YTHDC1, SNRPA1, SF3A1, SF3B2, LSM2, SNRPD2, SNRPB, SF3B1, PPAN, EFTUD2, SLU7, CLK1, CWC22, SNW1, SF3B6, SNRPC, RNPS1, POLR2H
